Source: Rummagene, which extracts columns of genes from supplementary tables. Genes are given as human symbols even where the study used another organism, and not in the table's order.

Genes (14): CACNA1A CSMD1 DAPK1 DYNC2I1 GOSR2 GRID2 LRRK1 MAGI2 MSRB2 NRP2 PRELID3A RIMS1 TRAK2 WNT11
Column: 12863_2021_987_MOESM1_ESM.docx-3-Genese; 12863_2021_987_MOESM1_ESM.docx-5-Genese
Caption: 65 noise-induced tinnitus patients (cases) and 233 non-tinnitus individuals (controls) (Table 1 and Table **S1**)  Additional file 1: Supplementary Figure 1. The principal components analyses (PCA) of the population in the discovery stage in this study and reference populations from the 1,000 Genomes Project. Supplementary Figure 2. The genotypes of rs2846071 are significantly associated with the expression levels of WNT11 in several types of brain tissues from GTEx. Supplementary Figure 3. Colocalization analyses of the association signals from GWAS and brain eQTL data at the 11q13.5 and 12p13.31 loci. Supplementary Figure 4. Chromatin state segmentations for rs1800692 and rs4149570 using the ENCODE data. Supplementary Figure 5. The genotypes of rs4149577 are significantly associated with the expression levels of TNFRSF1A in several types of brain tissue from GTEx. Supplementary Figure 6. Proxy plots for 11q13.5 and 12p13.31 regions in Chinese Han Chinese and European populations. Supplementary Figure 7. Linkage disequilibrium plots for 11q13.5 and 12p13.31 regions in Chinese Han Chinese and European populations. Supplementary Figure 8. Power to detect the genetic effects of rs2846071 and rs4149577. Supplementary Table 1. Summary of the case/control populations used in this study. Supplementary Table 2. Summary of the genotyped and imputed SNPs in the discovery stage. Supplementary Table 3. Summary of the SNPs that have been reported to be associated with tinnitus in previous studies. Supplementary Table 4. Summary of the top 22 SNPs in the discovery stage. Supplementary Table 5. Primers used for SNPs genotyping in the replication stage. Supplementary Table 6. Summary of the association results in the replication stage. Supplementary Table 7. Stratification analyses of rs2846071 and rs4149577 by age. Supplementary Table 8. The predicted functional relevance of rs2846071, rs4149577 and the other SNPs in strong or moderate LD with them. Supplementary Table 9. Pathway analyses based on i-GSEA4GWAS. Supplementary Table 10. The allele and genotype frequencies of rs2846071 and rs4149577 in different populations

Paper: PMC8420059
